Paper: PMC12013039
Source: Rummagene, which extracts columns of genes from supplementary tables. Genes are given as human symbols even where the study used another organism, and not in the table's order.

Column: 12885_2025_14166_MOESM2_ESM.xlsx-Sheet1-Additional_File_2_Differential_Gene_Expression_between_CLL_NK_Cell_Subset_and_Other_Cell_Subsets
Genes (406): AAK1, ABHD17A, ABI3, ACTN4, ADAM8, ADGRE5, ADGRG1, AKAP13, AKNA, AKR1C3, ALOX5AP, ANXA1, ANXA6, AOAH, APMAP, APOBEC3G, APOL6, ARAP2, AREG, ARF6, ARHGEF3, ARL4C, ARPC2, ARPC4, ARPC5L, ASCL2, ATP2B4, ATP5F1E, ATP5ME, ATP5MK, ATP8A1, AUTS2, B2M, BBLN, BCL11B, BCL9L, BIN2, BSG, BTN3A2, BZW1, C12orf75, C1orf21, C1orf56, C9orf78, CALM1, CALR, CCL4, CCL4L2, CCL5, CCND2, CCND3, CCSER2, CD160, CD2, CD226, CD247, CD300A, CD320, CD38, CD3D, CD3E, CD3G, CD63, CD7, CD81, CD96, CD99, CDC42, CDC42SE1, CDK2AP2, CEMIP2, CEP78, CFL1, CHD3, CHST12, CHST2, CISD3, CLEC2B, CLIC3, CMC1, CNOT6L, COPS9, COX6C, CREM, CRIP1, CST7, CTBP2, CTSC, CTSD, CTSW, CX3CR1, CYBA, CYRIB, CYTIP, DBI, DCTN3, DDIT4, DDX5, DENND2D, DGKZ, DHRS7, DIAPH1, DIP2A, DNAJB1, DNAJC1, DOK2, DRAP1, DSTN, DUSP2, EBP, EFHD2, EID1, ELOB, ERN1, ETS1, EVL, F2R, FBXW5, FCGR3A, FCRL6, FGFBP2, FKBP11, FLNA, FOSL2, FYB1, FYN, GAB3, GABARAPL1, GBP5, GIMAP1, GIMAP4, GIMAP5, GIMAP7, GK5, GLIPR2, GNG2, GNLY, GNPTAB, GPR65, GTF3C1, GUK1, GYPC, GZMA, GZMB, GZMH, GZMM, H1-3, H1-4, H3C4, HCST, HDDC2, HIPK1, HLA-A, HLA-C, HLA-E, HMOX2, HOPX, HSP90B1, HSPA5, ID2, IDH2, IFI27L2, IFITM1, IFITM2, IGF2R, IGFBP7, IL18RAP, IL2RB, IL2RG, IL32, IL7R, INPP4A, IQGAP2, ISG15, ITGA4, ITGAL, ITGAM, ITGAX, ITGB1, ITGB2, ITGB7, ITK, ITM2A, JAK1, KLF13, KLF3, KLRB1, KLRC1, KLRC2, KLRC3, KLRD1, KLRF1, KLRG1, KLRK1, LAIR2, LAT, LCK, LCP1, LCP2, LDHA, LEPROTL1, LGALS1, LIME1, LITAF, LLGL2, LMAN2, LPCAT1, LY6E, LYAR, MACF1, MAF, MANF, MAP3K8, MAPK1, MATK, MBP, METRN, METRNL, MGAT4A, MIB2, MLLT6, MRPL10, MSN, MT-ATP8, MT-CO1, MT-ND5, MT2A, MVD, MXD4, MXRA7, MYBL1, MYL12A, MYL12B, MYL6, MYO1F, MYO1G, MYOM2, NAA38, NCALD, NCAM1, NCR1, NCR3, NDUFA12, NDUFA3, NDUFB2, NDUFB7, NHERF1, NKG7, NUCB2, OPTN, OST4, OSTF1, P4HB, PARP8, PAXX, PDE4D, PDGFD, PDIA3, PET100, PFN1, PIK3R1, PIP4K2A, PITPNC1, PLAAT3, PLAAT4, PLEK, PLEKHA1, PLEKHF1, POLR2L, PPIB, PPP1CA, PPP1R18, PPP2R5C, PRDM1, PRDX2, PRDX5, PRF1, PRKACB, PRKCH, PRMT2, PRR5, PRR5L, PRSS23, PSMA5, PSME1, PSME2, PTGDR, PTGDS, PTGER2, PTMS, PTPN22, PTPN4, PTPRA, PTPRC, PXN, PYHIN1, RAB27A, RAB37, RAB5IF, RAB9A, RAC2, RALGDS, RAP1B, RAP2B, RASA3, RASAL3, RASGRP1, RASSF1, RHOC, RHOF, RNF115, RNF125, RNF166, RNF213, RORA, RPL36AL, RPS29, RUNX3, S100A4, S1PR5, SAMD3, SCP2, SDF2L1, SEC61G, SELENOK, SELENOS, SELENOW, SELPLG, SEMA4D, SERPINB6, SH2D1A, SH2D1B, SH2D2A, SH3BGRL3, SH3KBP1, SIGIRR, SKAP1, SLA2, SLAMF7, SLFN5, SMAD7, SORL1, SPATA13, SPN, SPON2, SRGN, SSBP3, SSR4, STARD3NL, STAT4, STING1, STK10, STK38, STOM, SUB1, SUN2, SYAP1, SYNE1, SYNE2, SYNGR1, SYTL1, SYTL2, SYTL3, TBCB, TBX21, TC2N, TCF25, TECR, TES, TFDP2, TGFB1, TGFBR3, TIGIT, TLN1, TMA7, TMEM120B, TMEM160, TMEM181, TMEM50A, TMSB10, TMSB4X, TNFAIP3, TNIK, TPST2, TRAPPC1, TSEN54, TSPAN32, TTC38, TXK, TXNIP, TYROBP, UBB, UBE2F, UBL5, UPP1, UQCR11, UTS2, VAMP8, WIPF1, XBP1, XCL2, ZAP70, ZBTB38, ZEB2, ZFP36L2, ZNF276

Column: 12885_2025_14166_MOESM3_ESM.xlsx-Sheet1-Additional_File_3_Differential_Gene_Expression_between_CLL_NK_Cell_Subset_and_Other_TNK_T_NK_Cell_Subsets
Genes (237): ABHD17A, ACTB, ACTN4, ADAM8, ADGRE5, ADGRG1, AGTRAP, AKAP13, AKR1C3, ALOX5AP, AOAH, APMAP, APOBEC3G, AREG, ARF6, ARL4C, ARPC2, ARPC4, ASCL2, ATP5ME, AUTS2, B2M, B4GALT1, BIN2, BLOC1S1, BST2, BTN3A2, C12orf75, C1orf21, CALM1, CALR, CAPNS1, CARD16, CAST, CCL3, CCL4, CCL5, CD160, CD247, CD300A, CD38, CD53, CD63, CD7, CD81, CDC42, CDC42SE1, CDK2AP2, CEBPB, CEBPD, CEMIP2, CEP78, CFL1, CHST12, CHST2, CLIC1, CLIC3, CMC1, CST7, CTBP2, CTSC, CTSD, CTSW, CX3CR1, CXXC5, CYBA, CYRIB, DBI, DDIT4, DDX5, DHRS7, DIP2A, DOK2, DSTN, DYNLL1, EFHD2, FCER1G, FCGR3A, FCRL6, FGFBP2, FGR, FLNA, G6PD, GAB3, GLIPR2, GNG2, GNLY, GNPTAB, GPR65, GSTP1, GTF3C1, GZMA, GZMB, GZMH, GZMM, H3C4, HCST, HIPK2, HLA-A, HLA-B, HLA-C, HLA-F, HMGN3, HOPX, HSH2D, ID2, IER2, IFITM1, IFITM2, IFITM3, IGF2R, IGFBP7, IL2RB, IL2RG, IQGAP1, ITGAL, ITGAM, ITGAX, ITGB2, JAK1, KLRB1, KLRC1, KLRC2, KLRC3, KLRD1, KLRF1, KLRK1, LAIR1, LAIR2, LAT2, LCP1, LGALS1, LITAF, LMAN2, LPCAT1, LSP1, LY6E, LYZ, MAP3K8, MAPK1, MATK, MBP, MCTP2, METRNL, MSN, MT-ATP6, MT-CO1, MT-CO2, MT-ND3, MT-ND4, MT-ND4L, MT-ND5, MT2A, MYBL1, MYL6, MYO1F, MYOM2, NCAM1, NCR1, NCR3, NDUFA3, NDUFB2, NDUFB7, NHERF1, NKG7, OSTF1, PDGFD, PDIA3, PFN1, PHPT1, PLAAT3, PLAAT4, PLAC8, PLCG2, PLEK, POLR2L, PPP1CA, PRDM1, PRDX5, PRELID1, PRF1, PRSS23, PSMB10, PSME1, PSME2, PTGDR, PTGDS, PTPN12, PTPN4, PTPRA, PYHIN1, RAB5IF, RAC2, RAP1B, RBM39, RHOC, RNF213, RUNX3, S100A4, S100A8, S100A9, S1PR5, SAMD3, SCP2, SEPTIN7, SERF2, SERPINB6, SH2D1B, SH3BGRL3, SLAMF7, SLC15A4, SPN, SPON2, SRGN, SSBP3, SYNE1, SYNGR1, TBX21, TFDP2, TGFBR3, TLN1, TMSB4X, TNFRSF1B, TPI1, TPST2, TTC38, TXK, TYROBP, UBB, UBE2F, USP28, UTRN, VAMP8, XCL2, YWHAZ, ZEB2, ZFP36

Column: 12885_2025_14166_MOESM4_ESM.xlsx-Sheet1-Unnamed_1
Genes (182): ABHD17A, ACTN4, ADAM8, ADGRE5, ADGRG1, AKAP13, AKR1C3, ALOX5AP, AOAH, APMAP, APOBEC3G, AREG, ARF6, ARL4C, ARPC2, ARPC4, ASCL2, ATP5ME, AUTS2, B2M, BIN2, BTN3A2, C12orf75, C1orf21, CALM1, CALR, CCL4, CCL5, CD160, CD247, CD300A, CD38, CD63, CD7, CD81, CDC42, CDC42SE1, CDK2AP2, CEMIP2, CEP78, CFL1, CHST12, CHST2, CLIC3, CMC1, CST7, CTBP2, CTSC, CTSD, CTSW, CX3CR1, CYBA, CYRIB, DBI, DDIT4, DDX5, DHRS7, DIP2A, DOK2, DSTN, EFHD2, FCGR3A, FCRL6, FGFBP2, FLNA, GAB3, GLIPR2, GNG2, GNLY, GNPTAB, GPR65, GTF3C1, GZMA, GZMB, GZMH, GZMM, H3C4, HCST, HLA-A, HLA-C, HOPX, ID2, IFITM1, IFITM2, IGF2R, IGFBP7, IL2RB, IL2RG, ITGAL, ITGAM, ITGAX, ITGB2, JAK1, KLRB1, KLRC1, KLRC2, KLRC3, KLRD1, KLRF1, KLRK1, LAIR2, LCP1, LGALS1, LITAF, LMAN2, LPCAT1, LY6E, MAP3K8, MAPK1, MATK, MBP, METRNL, MSN, MT-CO1, MT-ND5, MT2A, MYBL1, MYL6, MYO1F, MYOM2, NCAM1, NCR1, NCR3, NDUFA3, NDUFB2, NDUFB7, NHERF1, NKG7, OSTF1, PDGFD, PDIA3, PFN1, PLAAT3, PLAAT4, PLEK, POLR2L, PPP1CA, PRDM1, PRDX5, PRF1, PRSS23, PSME1, PSME2, PTGDR, PTGDS, PTPN4, PTPRA, PYHIN1, RAB5IF, RAC2, RAP1B, RHOC, RNF213, RUNX3, S100A4, S1PR5, SAMD3, SCP2, SERPINB6, SH2D1B, SH3BGRL3, SLAMF7, SPN, SPON2, SRGN, SSBP3, SYNE1, SYNGR1, TBX21, TFDP2, TGFBR3, TLN1, TMSB4X, TPST2, TTC38, TXK, TYROBP, UBB, UBE2F, VAMP8, XCL2, ZEB2

Column: 12885_2025_14166_MOESM6_ESM.xlsx-FindAllMarkers_sce_all_nk_type-Unnamed_6
Genes (765): A1BG, AAK1, ABI3, ABLIM1, ACAP1, ACOT7, ACTB, ACTG1, ACTR2, ACTR3, AFF1, AFF3, AGK, AKAP5, AKIRIN1, AKIRIN2, AKR1C3, ALOX5AP, AMZ2, ANKRD11, ANXA1, ANXA2, ANXA5, AOAH, APBA2, APLP2, APOBEC3G, APOBR, APRT, AREG, ARHGAP15, ARHGAP9, ARID5B, ARK2C, ARL14EP, ARL4C, ARL6IP1, ARPC1B, ASCL2, ATAD2B, ATM, ATP1B3, ATP5F1B, AUTS2, BACH2, BATF, BAZ2B, BCL11B, BCL2L11, BCL3, BEX2, BEX4, BHLHE40, BIN1, BRIX1, BST2, BTF3, BTF3L4, BTG1, BTG2, BTG3, BUB3, C12orf57, C1QBP, C1orf162, CALCOCO2, CALM1, CAMK1D, CAP1, CAPG, CAPN12, CAPN2, CAPZA1, CAPZB, CASK, CASP1, CAST, CCL3, CCL3L1, CCL4, CCL5, CCND2, CCND3, CCNJL, CCNL1, CCR7, CD160, CD226, CD244, CD247, CD27, CD2AP, CD300A, CD320, CD38, CD3D, CD3E, CD3G, CD44, CD52, CD55, CD69, CD7, CD74, CD79A, CD79B, CD84, CD8A, CD8B, CD99, CDKN2A, CDKN2D, CEBPB, CEBPD, CEMIP2, CEP126, CHD9, CHI3L2, CHST2, CIB1, CIRBP, CLASP1, CLDND1, CLIC3, CMC1, CNN2, CNR2, COA1, COASY, COL6A2, COMMD6, COQ7, CORO1A, CORO1B, COTL1, CPNE1, CPNE3, CRIP1, CRTAM, CSNK1G3, CSPP1, CTBP2, CTNNBIP1, CTSA, CTSD, CTSW, CTSZ, CUL3, CXCR3, CXCR4, CXXC5, CYB561A3, CYBA, CYRIA, DBF4, DBN1, DCAF8, DCK, DDAH2, DDIT4, DDT, DDX3X, DEK, DGKH, DHRS3, DIP2A, DNAJB1, DNAJC15, DNAJC7, DOCK10, DPYSL2, DUSP1, DUSP2, DYNLRB1, DYNLT2B, EEF1A1, EEF1B2, EEF1G, EFHD2, EIF1AX, EIF3G, ELF2, ELOB, EML4, ENC1, ENDOV, ENO1, EOMES, EPHA4, ERGIC1, ERN1, ESYT2, ETS1, EVA1B, EZH2, FABP5, FAM107B, FBXO34, FCER1G, FCRL3, FCRL6, FES, FEZ1, FGFBP2, FGL2, FKBP11, FLNB, FOS, FOSB, FOSL2, FOXN3, FOXP1, FRYL, FTL, FUT7, FXYD5, FXYD7, FYN, GAPDH, GATA3, GBP4, GCHFR, GCSAM, GDI2, GGA1, GGA2, GIMAP1, GLIPR2, GLRX, GMCL1, GNAQ, GNAS, GNG10, GNLY, GNPTAB, GPI, GPR137, GPR155, GPR171, GPR183, GPR65, GPR82, GPRIN3, GRAMD1A, GSN, GSTK1, GTF3C1, GYG1, GZMA, GZMB, GZMH, GZMK, GZMM, H1-10, H2AJ, H2AZ1, H3-3B, H3C4, HACD4, HAPLN3, HCLS1, HDGFL3, HELB, HELZ, HENMT1, HERPUD1, HINT1, HIPK2, HLA-DMB, HLA-DPA1, HLA-DQA1, HLA-DQB1, HLA-DRA, HLA-DRB1, HLA-DRB5, HLA-F, HMGB2, HMOX1, HNRNPA2B1, HNRNPA3, HOPX, HPRT1, HSH2D, HSP90AB1, HSPA5, HSPA8, HSPD1, HVCN1, ICAM2, ICAM3, ID2, IDH2, IER2, IER3, IER5, IFI27L2, IFI44L, IFITM3, IFNG, IFNGR1, IGFBP4, IGFBP7, IKZF2, IKZF3, IL10RA, IL12RB2, IL18, IL18R1, IL18RAP, IL2RB, IL32, IL4R, IL7R, INPP4B, IRF1, IRF8, IRF9, ITGA6, ITGAD, ITGAM, ITGAX, ITGB1, ITM2A, ITM2B, JAK1, JAK3, JPT1, JUN, JUNB, JUND, KDSR, KIF20B, KIR2DL4, KIR3DL2, KLF2, KLRB1, KLRC1, KLRC2, KLRC3, KLRD1, KLRF1, KLRG1, KLRK1, KRAS, KRCC1, LAG3, LAIR1, LAIR2, LARS1, LAT, LAT2, LBH, LCK, LCP1, LDHB, LGALS1, LGALS3, LILRB1, LIMD2, LIME1, LIMS1, LPGAT1, LPXN, LSM4, LSR, LTB, LTBP4, LY6E, LYAR, LYST, MAF, MAFF, MAML2, MAP3K1, MAP3K8, MAP4K1, MAPK1, MATK, MCTP2, MCUB, MDM4, MDN1, MED15, MEF2C, MEPCE, MFAP1, MGAT4A, MICU3, MIF, MINK1, MPG, MRPL14, MRPL41, MS4A1, MSC, MSN, MT-ATP6, MT-CO1, MT-CO2, MT-ND4, MT-ND4L, MT-ND5, MT1F, MT1X, MT2A, MX1, MYBL1, MYO1G, MYOM2, NAA50, NCAM1, NCF1, NCK2, NCOA1, NCOR2, NCR3, NEIL1, NFE2L2, NFKB1, NFKB2, NFKBIA, NFKBIZ, NICOL1, NIN, NKG7, NME2, NMI, NMUR1, NOP53, NSMCE1, NUCB2, NUDT5, OCIAD2, ODC1, OGT, ORAI2, ORMDL3, OTULINL, OXNAD1, P2RY8, PABPC1, PACSIN1, PAFAH1B3, PATL2, PAWR, PCMTD1, PDCD11, PDCD4, PDE3B, PDE4B, PECAM1, PFN1, PHACTR2, PIK3R1, PIM1, PIM2, PIM3, PIP4K2A, PKM, PLA2G6, PLAAT3, PLAC8, PLCB1, PLEC, PLEKHA1, PLEKHG3, PLSCR1, PNRC1, POP4, PPA1, PPAN, PPHLN1, PPM1G, PPP1R10, PPP1R12A, PPP1R14B, PPP1R15A, PPP3CA, PRDM1, PRDM16, PRDX2, PRKCB, PRKCH, PRKX, PRMT1, PRMT2, PRPF38A, PRR5, PRSS23, PSD4, PSMA4, PSMA7, PSMB2, PSMD14, PSTPIP1, PSTPIP2, PTGDR, PTGDS, PTGER4, PTMS, PTP4A2, PTPN18, PTPRA, PTPRE, PURB, PYCARD, PYHIN1, PYROXD2, QTRT1, R3HDM4, RAB11A, RAB11FIP1, RABGAP1L, RACK1, RAD23A, RAMP1, RAP2A, RASSF1, RCAN3, RCSD1, RELB, RGS10, RGS9, RHOB, RHOBTB3, RIN3, RIPOR2, RNF115, RNF130, RORA, RPE, RPL10A, RPL11, RPL12, RPL13, RPL13A, RPL17, RPL18, RPL18A, RPL19, RPL22L1, RPL23, RPL24, RPL29, RPL30, RPL32, RPL36A, RPL37, RPL4, RPL7, RPL7A, RPL8, RPL9, RPLP0, RPLP1, RPS10, RPS11, RPS12, RPS13, RPS14, RPS15A, RPS17, RPS18, RPS19, RPS2, RPS20, RPS23, RPS24, RPS25, RPS26, RPS27A, RPS27L, RPS28, RPS29, RPS3A, RPS4Y1, RPS5, RPS6, RPS7, RPS8, RPS9, RPSA, RUFY3, RUNX1, RUNX2, SAMD3, SAP30, SATB1, SBDS, SCML4, SDF4, SDR42E2, SEC14L1, SELL, SELPLG, SEPTIN6, SERBP1, SH2D1A, SH2D1B, SH3BP5, SINHCAF, SIRT2, SKIL, SLC15A4, SLC25A36, SLC25A39, SLC25A6, SLC35D2, SLC38A2, SLC39A10, SLC44A1, SLC75A1, SLFN5, SMAP2, SMC4, SMDT1, SNAP29, SNAP47, SNX2, SNX3, SOCS1, SORL1, SOX4, SPATS2L, SPECC1, SPOCK2, SPON2, SPTAN1, SPTBN1, SPTSSB, SQSTM1, SRGN, SRM, SRP14, SRSF2, SRSF5, SSBP2, SSBP3, SSBP4, STAP1, STARD10, STAT1, STAT4, STK17A, STOM, STX17, SUB1, SUCLG2, SWAP70, SYNE1, SYNE2, SYNGR1, SYNM, SYNRG, SYPL1, SYTL1, SYTL3, TAGAP, TAGLN2, TAOK3, TAX1BP1, TBXAS1, TC2N, TCEAL4, TCEAL8, TCF25, TCF4, TCF7, TCL1A, TECR, TFDP1, TFDP2, THEMIS2, TIAM1, TIGIT, TIMM9, TIMP1, TLE1, TMA16, TMC8, TMED10, TMEM106B, TMEM123, TMEM14B, TMEM14C, TMEM273, TMEM33, TMEM63A, TMEM71, TMIGD2, TMSB4X, TNFAIP3, TNFRSF11A, TNFRSF18, TNFRSF9, TNFSF10, TNFSF14, TNKS2, TOGARAM2, TOX, TPD52, TPST2, TPT1, TRAF3IP3, TRAF5, TRAT1, TRIM73, TRIM8, TRMT6, TSGA10, TSPAN5, TSPO, TSPYL2, TSTD1, TTC38, TUBA1B, TUBB4B, TUG1, TXK, TXN, TXNIP, TYROBP, UBE2D3, UBE2G1, UBE2I, UBE2L3, UBE2M, UBE2N, UBE2Q2, UBXN2A, UFL1, UNC93B1, UROS, USP24, USP47, UTRN, VIM, VMP1, VPS26A, WBP1L, WHAMM, WNK1, WSB1, XCL1, XCL2, YBX1, YBX3, YPEL1, YPEL5, YWHAH, ZBTB16, ZBTB38, ZBTB44, ZC3H15, ZDHHC3, ZEB1, ZFP36L2, ZKSCAN1, ZMAT4, ZMYM2, ZNF274, ZNF280D, ZNF677, ZNF92, ZSCAN18

Column: 12885_2025_14166_MOESM7_ESM.xlsx-bi_OR-Unnamed_1
Genes (12): ASCL2, CD63, CD81, CST7, DOK2, EFHD2, FCGR3A, GNPTAB, GZMB, IL2RG, NKG7, SLAMF7
